Paper: PMC11352897
Source: Rummagene, which extracts columns of genes from supplementary tables. Genes are given as human symbols even where the study used another organism, and not in the table's order.

Column: curroncol-31-00322.nxml-Table_1-Molecular_Biomarkers
Genes (7): VEGFA, BAP1, THBS1, MET, CD274, EZH2, PTGS2
